Paper: PMC5344452
Source: Rummagene, which extracts columns of genes from supplementary tables. Genes are given as human symbols even where the study used another organism, and not in the table's order.

Column: bctt-9-095.nxml--Cognitive_function_composite_domain
Genes (22): PGR, NFE2L2, ORC6, CTSV, MYBL2, CD68, GRB7, DIAPH3, BIRC5, BAG1, RFC4, MELK, CENPA, ESR1, MKI67, NDC80, CCDC170, RRM2, GSTM1, CCNB1, BCL2, SCUBE2
